Source: Rummagene, which extracts columns of genes from supplementary tables. Genes are given as human symbols even where the study used another organism, and not in the table's order.

Genes (15): APAF1, DUSP10, HPGD, SPRY2, TIMP3, TPM1, MTAP, MSH2, PTEN, IL12A, TGFBR2, SERPINB5, SMAD7, TP63, BTG2
Column: fvets-09-879997.nxml--Unnamed_0
Caption: their validated mRNA targets were obtained from two databases and compiled (Figure 2 and **Table 2**)  Target genes of differentially expressed miRNAshsa-miR- 222-3pESR1ETS1FOSGNAI3MMP1SOD2TIMP3BBC3GAS5PPP2R2APTENSTAT5A

Genes (13): MMP2, COL3A1, PER1, HMGA2, MCL1, CDC42, DNMT3B, CCND2, LAMC2, CDK6, ITGA6, COL4A1, GRN
Column: fvets-09-879997.nxml--Unnamed_1

Genes (22): SCNN1A, PRDM1, FGFR2, ERBB2, TP53, CYP24A1, BBC3, MCL1, DUSP6, MXD1, PCTP, ERBB3, BAK1, IKZF2, VDR, RPS6KA1, BCL2L2, LIPA, TNFAIP3, BTG2, EIF5A2, TP53INP1
Column: fvets-09-879997.nxml--Unnamed_2

Genes (14): ESR1, DDIT4, ARF4, ADAMTS6, TIMP3, RAB1A, ETS1, MDM2, ANXA1, BBC3, PTEN, APAF1, RB1, FOS
Column: fvets-09-879997.nxml--Unnamed_3

Genes (11): SOD2, GNAI3, FOS, ESR1, PTEN, STAT5A, TIMP3, ETS1, PPP2R2A, BBC3, MMP1
Column: fvets-09-879997.nxml--Unnamed_4

Paper: PMC9310065
